Paper: PMC10897518 (part 3 of 3)
Source: Rummagene, which extracts columns of genes from supplementary tables. Genes are given as human symbols even where the study used another organism, and not in the table's order.

Column: mmc13.xlsx-Table_S17-Unnamed_2
Genes (2273): DNAH5 GBP7 ATP23 HEPHL1 ZNF354A ITPA PLEKHB1 LILRA2 PFKL SLC7A5 GSTK1 GMPPB NUDT2 C1orf53 CCDC154 DNER HS6ST3 PIGM DNAAF9 CCHCR1 CNKSR1 PRR4 RPA2 MXRA7 METTL18 PLIN4 DRC2 MORN1 ZNF426 UQCC2 EXOG KRT23 TMEM80 SPP1 ST7L LARS2 MELTF IMPA1 GNB3 TMEM9 YBEY FAM216A FRK MRM2 NOAZFP SAMD14 ZNF669 HMBS RPS6KB2 SERGEF SERTAD3 PRIMPOL ARNT SLC25A34 NUDT12 QDPR CCDC40 RAPSN HSPA12B C5 ENPP5 ZNF35 RBMS2 RCHY1 SAMD5 PICK1 BLK VPS9D1 SNUPN TNNI1 PLXNA4 TUT4 CAMK2N1 C8orf33 ZNF589 CPA5 LYN SMG5 FDX1 H3-5 TBPL1 ARMC10 PVR PCGF2 DYNC2I1 SNX32 CTSH CRLF3 SFTA2 FLACC1 TSPAN31 BSPRY RGS14 DCLK3 CYP4B1 LIN7B RCBTB1 SLC44A5 LRRC37A2 FSTL4 SPG21 TRMT10B EFNB3 EDEM2 PITPNA CALCRL ROPN1B HEATR6 MORN4 CENPS CADM3 ZFP28 TUBB4A NOC4L TBP KLHL2 NDUFV3 SERTAD2 EPS15 ITGAD SAXO6 ERVFRD-1 TRMT112 COL6A1 ATOH8 CATSPERG GGTA1 CCT8 NBN NXPE3 FARP1 GFM1 CENPV C4A NAALADL1 PGM2 SLC26A8 MYRFL ALDH8A1 ITGA7 GLB1L DOCK8 RNF26 TCFL5 CD244 ZNF665 FN3KRP DAP GGH ADK SPOCK2 PDZRN3 IFT46 ZNF177 NT5C2 SLC12A6 ZNF814 RIMBP2 OAF TUB GUCA1C PEX11G FAXDC2 ATP2B1 BOD1L1 PTGDS ZNF587 IL2RA WASF1 SLC5A9 HRNR WDR31 JAZF1 TSPYL4 PPP1R14B DDO TXNRD2 ZNF595 TESK2 TDRKH LRRC8B ICMT PTK7 IGFBP2 FAM227A GRK3 INPP5B LRPAP1 PPIL3 ERV3-1 MCM10 C9orf78 ZNF28 TMEFF2 CITED4 PLB1 WASHC2A BPIFB4 AKAP7 NUPR2 LRRC27 MCM3AP NIPAL3 PLEKHO2 NINJ1 HOXB3 HPCAL4 RHPN1 NT5DC3 CTNND2 SH3TC1 CNIH4 PAQR6 LIMK1 PPP2R5A TRIM29 MRPS21 TOX ZNF107 KCTD10 RXYLT1 CLCN6 DDX11 ETV7 ERCC3 POPDC1 LRRC15 BGLAP GPR27 KBTBD12 QRFPR SCRN2 BIN1 PTEN MTMR2 ARHGEF33 CLEC1B GLYCTK SH3BGR TUFM FAHD1 DLG5 ELFN2 CCDC57 PLEKHG3 HAGH ZFP57 EPHB1 DNAAF11 INTS4 LRRC23 LBR PPM1M POMZP3 KANK2 JHY SPSB2 SPARC GSC GPR137B CCNT2 ARMH3 CLIC4 ANKRD34C DEAF1 DOK7 CHID1 THAP5 SDK1 MYLK2 DCBLD1 ANKRD54 GDNF ZNF550 CIB1 AGT GPR146 QSOX1 CIAO3 KRT7 NDUFAF5 RYBP NAA40 WHR1 CYSTM1 MRAS CREG1 CCL3L3 CA6 IGSF9B SSC5D DCTN5 HLA-B SEMA4D MAP3K2 H3-3A TMEM89 HSPB7 SLC28A3 ZNF708 AMPH TOGARAM2 MTHFS SNX16 LCMT2 CNGA3 EEF1AKMT3 FAM234B BRD7 FAM171B ASTE1 SPPL3 SOHLH2 MED15 FRRS1L RHPN2 PLEK2 SPAG1 RAB17 CD52 ALDH7A1 PFN2 REEP4 MMP25 LCN12 PRDM4 TSPAN10 RILPL1 LINGO1 TBCE NUP43 DEF6 L3HYPDH MFSD6L ZNF575 MRPL51 POFUT4 NPHP3 PLA2G4B C12orf75 FRA10AC1 SLC51A ATL2 TDRD10 GBA2 ZNF114 CRACR2B STON1 CDH6 NDUFAF8 TRIM73 RFWD3 BAIAP3 NAXD IFT27 EVA1C PDF RBP1 PAPSS1 ARL16 NME1 ZNF124 IQGAP1 IKBIP LMOD3 MOXD1 B4GALT7 ZNF626 ERFE MROH2B KLK5 FIGN D2HGDH MRE11 SIRPB1 CDRT15 RHOH MAP1B PTGR3 TMEM170B DRC9 CRIM1 FCRL5 CPPED1 KCNJ11 ITGB3 C1GALT1 LRCH4 ZNF718 SMPDL3B SIGLEC11 MRO PAX8 TMEM229B JMJD7 FBRSL1 BTNL8 PCBD1 SUCO CHST12 CTNNAL1 TMEM14A RNF130 SF3A3 FIS1 EPHB2 ZNF709 TXNDC16 VPREB3 LDLRAP1 CARD6 CARD9 IL20RB GPR17 TSPAN4 TSPO SHC2 CYP26B1 OPN1SW USP40 GCFC2 MYRF DDX5 PRPH2 GBP3 SPECC1 PLGLB1 PGAM1 CDYL2 ESRRB INTS8 NAP1L4 FAN1 DAPK2 STARD13 SLC29A4 CENPN ZSCAN31 SLITRK1 CTC1 GXYLT1 YJU2 PTGS1 CYBRD1 TMA16 IPO8 HPR PRPF4 PFDN1 ZKSCAN2 MMAB NEU4 LCNL1 POLR1F PET100 MAST2 PRSS53 TMEM220 REPS1 CIAO1 ANKRD53 GLMP NIPSNAP2 CAPG HS6ST1 IMMT COCH TSNARE1 PLCD3 TMX1 MOV10L1 CLCNKB ST8SIA1 PPP2R2D REG4 ULK4 TOMM7 KLRG1 C1RL CKAP2 ACSF3 LDAH ZNF501 EPB41L4A PIGX GALNT18 NPIPB9 ARRDC1 CABCOCO1 MAP3K10 FAM170A PIGZ TMBIM1 RILPL2 SLC9D1 MYO1B C19orf33 EEF1AKMT2 GJD2 PAPLN NHERF4 NTPCR DEF8 HOXA2 RNF150 ESPN CHMP4C ADAMTS17 CD274 NKTR FAM174B PDK1 TACSTD2 CD177 NOD2 TMEM87B SLC35F3 SMDT1 UPF3A CHRNB2 EPHX2 SULT1A1 CBR3 DDX25 GEN1 NOD1 PRPF38A CLIP3 LACTB2 ZNF462 TENM4 CNTF NFXL1 NAAA TYW3 SIPA1L3 EMC9 AFAP1 SEMA6C TAFA1 POLM SERTM1 AQP11 PTH2R RBM19 ASAH1 ATOH7 ADHFE1 TNFRSF11A COQ5 LHX4 RABL2B RASIP1 TPK1 DCST2 EML6 TEF EYA3 LAMA1 ELP1 KCNAB3 MRPL43 KLHDC7A TVP23C CDC26 GGA1 CLCN7 SLC25A51 COMMD2 METTL26 CMTM7 AQP3 LIN37 NECAP2 SLC66A3 SALL4 XCL2 DNAAF3 CILP2 WARS2 MLST8 EIF2AK4 TMEM209 SDHAF4 ZNF8 ABCA7 SACK1A MND1 PIMREG TTF2 ABO ZFYVE19 C6orf62 SAMM50 NALCN BNIP1 BCO2 GLDN RSPO4 MTUS1 ILRUN TTC21A AS3MT IRF5 HLCS SCAMP5 KLHL18 AP4B1 CCDC137 TRIP4 CCDC181 SPDYE18 SPSB1 NAPRT ZNF471 PRDX1 KLRC1 BEAN1 DECR2 ANKLE1 SLC27A6 SMU1 SPTBN5 FAM221A BLM EARS2 NDUFAF1 STK32C STK33 DNAAF5 PLPPR2 ZNF132 UQCC6 KDSR FANCG TMC7 TMEM245 AMDHD1 IL27RA CDK2AP1 PALD1 GCNT4 ARHGAP19 KCNMB4 MTAP TSPAN9 DIS3L CFAP70 NPC1L1 SAAL1 ZDHHC20 SACK1F IL10RB RSRC1 GAA EXOC3 SDCBP2 NPC1 COX6B2 CCDC17 CABLES2 NME2 RACGAP1 HIGD2A GUF1 TPM2 LILRB4 PPFIA4 PCDHB14 ARMS2 NUDT13 DOP1B ZNF880 TMEM242 TMEM38B RELCH NME4 NDE1 MEI1 LTA4H CDK5RAP3 KCNC3 NFRKB EIF2B2 PNMA8B PEAK1 FAM107B PPIE MFAP2 TMEM14C LGALS9 GGCX LSG1 LPAR1 SPDYE16 HDLBP CARD10 LYAR MAN2C1 IZUMO1 MUSTN1 VPS33B SAT2 ALKBH5 MAPT TRIM22 DCP2 LSR ZNF429 GYPC ZNF846 TMEM102 VSIR TAPBPL FAM162A HEBP2 SLC41A3 USP39 C20orf96 ACAD8 LRWD1 MED16 PILRB RPL28 SLC6A11 CD300LD TRPM6 MAN2B2 GPR20 REPIN1 FNBP1L CENPO EVI2A SH3YL1 FBXO39 DOK5 NAPG TGFBI SLC44A4 WHAMM GSTM1 SLC67A1 ABCC3 WASL TPST2 NOXA1 ARHGEF7 F7 RD3L KRTAP5-9 STOX1 CACNA2D1 PKP4 CDA SLC25A27 LLGL2 CRHR1 DIPK1A OXTR ECSIT NKAIN4 LYRM4 SLC35E2B TEX26 SAP30L C12orf43 CPS1 CNN2 A2M HDDC2 ATP5IF1 EHMT1 RPS6KL1 CYB5D2 WDSUB1 SNAPC5 ATP5MC2 ARFIP1 MMP16 CPLX1 CENPK AKT1 SLC12A8 PHOSPHO2 ITIH4 ADAM11 ARHGDIG CATIP WNT16 STX1B GSTZ1 GPR108 VCPKMT ACTR3C NAGA MAPK4 ATG10 ANAPC4 GSTM5 DACT2 MTMR6 PDCD6IP COL23A1 ZNF254 MMEL1 ZNF311 TTC23 GTSF1 CCDC152 POLR2E ASB4 MICAL3 RNF207 DYNLT2B SIGLEC16 PLEKHD1 CYP4F11 AHI1 GPR88 PDE1B DNPH1 ERGIC2 PLA2R1 GMPR MASP1 TOMM34 SMTNL1 FBXW8 SPARCL1 UBA7 TMEM151B IBA57 NSA2 NUP42 P2RY12 B3GNT3 AADAT ANKRD33B NEK11 CLNS1A RDH5 P2RY11 MMAA NCAPG2 NEK1 CTNS DHX35 THUMPD3 SLC12A5 C2orf72 PAQR8 ARMH4 VAMP3 ARPP21 ITGB3BP CACFD1 HMCN2 CARS2 SLC6A12 XAB2 ZNF605 PACRG POLR3K SPA17 NIPSNAP3A SHFL TMT1B RMI2 NYNRIN MIER2 CD38 HMGN4 MCM6 SEPTIN10 TSPYL1 MAP1LC3A SH3RF3 RCL1 ZNF333 ZNF211 ALDH3B1 SVIP CCDC32 BEND6 THUMPD1 FXYD2 ATP6V0A2 HLA-C FUCA1 HECW1 SUSD4 GUSB SLC25A30 PKD1L2 ROBO3 FIGNL1 ANO7 SVBP SLC44A3 PRSS23 ALS2CL NLE1 ICAM5 TPM1 PCP2 CLEC4C SFRP4 HSPG2 C1QTNF4 ADAD2 LCP2 KDELR2 CHCHD2 AOC1 LRPPRC REEP1 VASH1 LEFTY1 ARHGAP42 ZNF263 DVL3 LCN1 CEP57 EIF2AK1 HPCAL1 AFF3 SEC11C STX10 SLC2A8 AKIP1 WWOX TBC1D7 PMS2 CDH15 MGMT CYP2U1 PKIA WDR36 ACTR5 UCP2 COA1 KNDC1 ZNF738 NCR3LG1 EPCAM SMARCB1 AAMDC PMEPA1 NIPAL1 PIP4K2B ZNF568 TOR1B TAS2R20 GABPB1 TBC1D4 CBS URB1 NPR2 GALC RBM6 SCUBE2 CCDC200 RSU1 FBN2 ADH1C TINCR SFMBT2 CLDN7 C3orf70 HLA-A ACCS FAM229B KATNAL2 EML3 NUDT7 ZNF260 NEDD4 CALHM6 NME6 IL12RB2 CLSTN3 FBXO17 GATB RPS16 MCC DEFA3 HAUS1 ANXA3 GRIN2D VAMP1 MINDY4 ACP6 YPEL3 NCAM1 JAKMIP3 CNTN4 SEC14L5 PSPH ATP8A2 ADAMTSL3 CERS4 RARRES2 DCAF4 ARPP19 PPA1 MZT2A HTATIP2 DNAAF1 MICA MAP3K3 KIF13B CDC25A HIBADH CCDC50 DPYSL4 CC2D1B CHST8 FMO4 CDCA7 RBAK ASNS TCF7L1 NEK6 NECTIN2 LMTK1 LRRC36 CENPQ AIRIM SERPINF2 MYH3 ECRG4 TMEM231 CD55 SMAP1 ATP6V0E2 SH3BP2 HOXD9 C17orf107 GSKIP PIGN VILL VSTM2L CLEC3A DHFR TTC27 H2BC5 MCTP2 C1QTNF6 PPP2R3C NELFCD CHI3L2 PSRC1 ZNF415 RALGPS2 GPNMB CEP295NL PSD4 RNASET2 SH3TC2 ENTREP1 KNSTRN ERAP2 RNPEP FBN1 DROSHA SLC26A11 CCDC174 GSK3B CD40 CHST5 GATM SNX19 POPDC2 LINGO2 KIF12 ELP2 UBXN2B FHL3 MAMSTR CYB561D2 CTSB C1QL3 ZNF232 DDX59 RALGAPA1 ZNF772 RAD9A ZNF385C CYTL1 LIMD1 VNN2 ANGEL1 LRRC7 MYOF SURF6 SPATC1L MPPE1 ZNF273 ZNF670 ADAMTS7 AKR7A3 SLC15A1 C2CD5 LIG3 VTN IFITM2 CEP63 RGCC MED23 RPUSD3 LYNX1 PYURF THNSL2 NLRP2 NCAPH2 EFTUD2 CZIB FLNB BTN3A2 ITGB5 GNLY SLC36A1 ATP7B SIRT3 FFAR4 SMPD2 SUSD1 WDR27 STEAP3 PARP11 CLDN10 FAM178B CAVIN3 YIPF5 NUP62 CRYBB2 PEBP4 HLA-DMA TSPYL5 SLC35G1 CLN5 RASAL3 PPP1R14C UNC13C RPS9 POLK CRELD2 GOLGA8N NMB DTD1 SEC61G ANKRD24 MEAF6 SRMS PPP1R17 BBS1 RMDN1 TAF1C RAB3IL1 DRICH1 UCHL1 DEFB1 OGFOD3 NOP10 PITRM1 OPRL1 FDPS PPP1R16A PCDHB9 PLEKHG6 CATSPERB SIRT5 TMED8 TMEM200B TRIM66 SFXN4 STYXL1 DAXX SNAI3 IFT88 RPL12 AKR1C1 INSIG2 BIRC7 ZNF37A LIAT1 AHCYL2 SPATS2 DGKQ PARD6A KRI1 SAR1A ADAMTSL5 IFT122 GINM1 MTERF4 RGPD8 SERPINB10 CGGBP1 ACHE ALOX15 PRDM8 ENC1 APTX CSTB TLE6 TAS2R43 SV2A WASF3 LIPC SCAPER KLHL7 MARCHF2 ZC3H8 ZNF804B TNNT1 PDZD8 CASP7 RIOK1 S100A16 DYRK3 ALG12 FAM227B GDF6 ATP10B C1QTNF2 IFT74 BHMT TCP11L1 DHRS7 CENPP C8B STK35 NEK9 NUP107 NETO1 ZNF517 ETFA IL15RA STX3 ITPKA FAAH DPH1 SPHKAP PPCDC SYPL2 ERMARD GSTM3 SLC24A3 CLGN DPP10 SNRNP27 BCAT1 MSH3 ODAD1 PACRGL DMKN ARSA SF3B2 PBLD ZNF556 BRK1 VSX1 OPRD1 CARMIL1 ERO1B CFAP410 MS4A7 VIPR2 APOL4 FBXL6 CPNE5 URAD SRSF12 MAF1 CHDH NUDCD3 RTCA ZDHHC7 MCM8 SH2D3A IDH3A TMEM98 HOXD3 DIDO1 CLEC18C KCNE3 DNALI1 HRCT1 RRP12 RANBP10 UGT2B4 CA8 TRIM6 CAPN8 STK17A SPDL1 DNAJC27 RGL3 MCOLN2 ACOT7 RDH14 CTXND1 PLCH2 RAPGEF3 RHNO1 C19orf84 NEK3 ZC3HAV1 FOXN2 CYB5R2 DEMA1 RPS18 FAM220A SHISA3 PROK1 ST6GALNAC1 ANKRD28 LTF SFTPD TRPV3 RFLNB LDHC ASCC2 TIPIN LRRC61 ACSM5 RABEPK GATC B3GAT2 LPIN2 WDR45B GNAL TMC2 ATP6V1D ERCC6L2 BIVM STK38L ALDH9A1 CENPC ITGA2 ASPRV1 SELENOM RPL10A HAPLN3 PDCD11 PYROXD1 HAPLN4 SPINK2 SGIP1 SLC7A4 AGER GPR179 RGS3 C5orf63 ZNF677 OTUD3 DISC1 FCRL3 ADI1 ATN1 MED20 TRIM63 DYNLT1 ZGRF1 HNRNPLL MAPKAPK5 FAM120B TP53I3 SHMT1 TIMM10 MYT1L LARP1 HAGHL CD46 RPP14 ADAMTS12 GABRA2 FNDC9 PIGB UPK3B IFI27L2 H1-7 SSTR3 PLCL1 SYCP2L HLA-DOB B4GALNT3 IL27 PHYHIPL PIK3R4 HPSE2 FOXP2 KIF16B LINS1 CDKL1 U2AF1L4 LMF2 GLT1D1 TMEM120B TJP2 PLD6 PYCR2 S100A3 ORC3 BSG CALB2 GNB4 STEAP2 TMOD2 FLVCR1 DNA2 PSORS1C2 CCDC77 HEXD CDCA7L IL17RE SCN9A QRSL1 DHX16 IGHMBP2 TMIGD3 ERAP1 LIPN FBF1 BIRC5 RIMKLB SEC16B CUL7 LRRCC1 PHF10 INPP5E WASHC3 SAMD9L DZIP1 PEX6 ISLR2 PIAS1 CEP192 NDUFA10 RAD54L2 DDAH1 CNOT8 GRHPR DOK3 RAB15 FBLL1 CCL23 HOXB6 GAD1 C1orf216 CFHR1 ZNF586 NAGLU SLC22A5 BTBD19 POLR1B LYPD6B CAMSAP3 DRAM2 SLC23A3 ORMDL1 WDR73 C15orf40 CCZ1 GYPE KCTD8 NMT2 SLIT1 BTBD16 TAP2 DOP1A DRC7 ITGA1 GLIPR1L2 SRR WDR62 TES RHOD CIB2 HAUS8 PPFIA1 CHST13 SDK2 SLC68A1 GCGR SYNJ2BP CAPS2 LYSMD4 STX2 RRP8 PCDHGA6 PNKD NOTCH4 FAM20A CCDC146 BTN2A2 USP15 CEP68 PTPA TMEM17 SARDH NSUN4 F2RL1 DSC2 GOLGA7B DSC3 ZSCAN29 SORT1 HRAS RCN1 CEP104 PRICKLE4 HRH4 CERS5 MIMS2 LRRC2 CXCL12 NSG1 PHACTR3 DPP7 DISP2 PCDHB11 AKR1C3 ZNF215 TRAPPC12 IMPDH1 ZNF205 ZNF502 GM2A CDHR3 MMP24OS IMPA2 EXPH5 TMEM237 RAD51C TSPAN18 MMUT AFG2B TAS2R4 CPO PSMB9 DELE1 ATP2C2 RASGEF1A OBI1 KIF21A CCDC13 GRM1 MTG2 DIRAS1 HSBP1L1 CIMAP1B RBM20 CHRNE CNIH1 SYNJ2 UROD RNASEH2C KSR1 UROS MUL1 NOMO3 UBE2U FKRP FOXRED2 NARF CCDC82 DYNC1I2 RGS5 ACTR1B CRIPT RAB40C CATSPER2 ANXA5 PIGV CXCL16 CLEC12A CAAP1 CHKB UPK1B LRAT DSP CRACD EXO5 SLC2A11 AK5 DENND4B ACSM1 VKORC1L1 COL24A1 PLEC PTTG1IP MYLK4 NPIPA5 DDX31 ALS2 TIMM44 LBX2 SRPK1 LIG4 RPRML UNC45B SULT1A2 FPGT ZNHIT6 HYAL3 RGS16 SP1 MAP3K9 SLC1A4 MRPL48 CER1 NIPSNAP1 RAP1GAP DRC8 PCNA PIDD1 TIGD7 TTC32 PMEL CBX6 NGEF SPATA20 RGS11 SEMA5A PROCA1 MARCO CCDC110 KIF6 GIPC3 TNFSF12 FBXO6 CDCA3 CEP19 VARS2 MGME1 NDST1 FAM3B LGI4 GPR160 ING5 SOST LNX1 TNNI3K CRAT CHN2 GJC1 NEK10 ZNF761 CYP27A1 ISG15 ATF4 SLC5A11 YEATS4 SPAG7 AK9 CASTOR1 TMEM18 AADAC SLC9A9 DSCC1 NEBL COL26A1 RNASE4 WDR18 IRF8 SCAI IVD KHDC1 GBA3 TUSC1 SERPINI1 MICB PRORP PDE11A SHROOM1 BANF2 ZNF225 PDIA2 CEP89 VKORC1 COX16 PCGF3 ADAM22 FEM1A FADS1 ZNF529 DDX51 CPT1B SLC2A12 ATXN7L2 ATP8B3 HDHD2 ZNF534 ADA2 RBP5 TPCN2 CETP MMP27 CNGA1 SLC38A10 TRAPPC4 TRIM27 HSD17B12 PCNX4 ARHGAP24 ACTR8 ATP1A4 TMBIM4 BLOC1S2 APOA1 ZNF841 SERPIND1 CELSR1 LRIT3 FAM107A FRMD3 SDSL PTPRM FBLN7 TPD52L1 PM20D1 ZNF83 CNTROB PPIL2 ALDH4A1 RWDD3 RAB3IP RNF166 TMTC4 EPHA1 CPNE1 SLC25A39 OSCP1 MT1A SLC45A4 MRPL34 OCEL1 ZNF559 CHRNB1 H6PD CDC16 WSB2 CLEC12B DUS2 ESS2 UBE2Z CCL4L2 MERTK BEND4 ZNF337 ADIRF TMCC2 TXNDC5 RTL10 AKR1C2 POLI CMTR2 SEC31B STYX BBS2 CD151 GP6 CDH24 TRIM69 TWSG1 SCN11A DNAH6 GATD3 PGP TMEM63C CPQ POU2F3 MTFR1 F2 PREX1 GALNT17 TBX6 CSF1 SRGAP3 APAF1 TEKT3 GRAMD1C SNPH LCA5L SYT8 GGT1 TNIK EMC1 TEX14 RASGRP3 NTAQ1 GABRB3 DCTD EFCAB13 SNAP91 NEIL2 CCDC116 CST6 DRC11 ARSB FGF2 LARS1 NELFE RMND1 NPIPB7 SLC39A9 CLDN11 CHMP3 IRF6 NPRL3 GEMIN7 GLRX5 KAT8 SUDS3 LRRC46 LRRC56 CTSF ZNF780A ZDHHC2 PYROXD2 ABTB2 S100A4 DLGAP1 SHLD2 SOWAHB ZNF302 ZNF600 RUFY1 TECPR2 B3GNT7 APOB SGCD TYW1 XXYLT1 VPS28 TM2D1 DAGLB TULP2 ARPC5 ENGASE PARP2 HSD3B7 ASCL5 DPP3 LYZ USP6 UBE2QL1 PARP14 TMEM175 CYP2B6 INCENP CYP39A1 CYBA PAPSS2 UNC5B SLC5A6 ACTG1 TBX10 PKP3 TK2 SMIM20 DHX32 USP53 SULT1C2 ADH4 PTGDR C10orf71 KCP DCT MARCHF1 MTHFR SLC17A5 SFXN3 ENOSF1 RAD52 TELO2 WDR90 CAPN12 TMC6 SLC35A5 MYO18A RBM44 CWF19L2 SMUG1 NAP1L5 XKR9 SLC15A2 SSC4D NTSR1 CAPN9 ELP3 MANBAL MTFMT STARD3NL NUP54 HSF2 PLD2 PWP2 GSDMD SLC6A1 PILRA ALDH5A1 LRRIQ3 PFKFB2 KNOP1 MT1X SUMF2 ARSG VPS16 AK3 CFAP20DC RNF182 TDRD6 MAPDA CLHC1 FAAP24 KBTBD11 FBLN5 KCNG2 KIN PEX11A ZFP30 SPDYC SMARCE1 SCGN DRAM1 NBEAL1 TDRD5 PIERCE2 NHSL1 LRFN5 MYO7B LIN7C COL15A1 SKIC2 VPS53 MYO19 ITGB8 CLEC18A KCNK5 WDFY4 IFIT5 UBE2L6 DTX1 RPH3A CISD1 PRELID3A ANKRD34B AP1M2 CBFA2T3 GCAT STAT4 GATAD1 ADAM23 TRMT44 BRI3 KCNA2 ADAT1 PON1 NDUFB4 BDH2 THEM6 SLC49A3 ATG16L1 SCGB1C1 SIGLEC14 STING1 PRKD3 GDPGP1 TRAF3IP3 SCIN EMP2 GTPBP10 NCLN SNAP29 TMEM116 ADCK2 XRRA1 USP35 ZNF30 LMF1 C12orf60 THOC5 MPC1 FADS2 LCN8 XCL1 SECISBP2 SFI1 TIGD1 RBM23 OR7D2 CHIT1 FMN1 SYNGR3 PRKAR1B RELN VMO1 ZNF584 TMEM45B AGA WRNIP1 ZNF155 DMTN HIF1AN TSFM C19orf18 ZNF492 SPTB CCNO FAM228B MYO15B MISP3 GAL ZMYND12 EDN2 PRKG2 PHACTR4 NMUR1 NUDT19 C4BPA PROB1 KIAA0753 COLQ ARVCF RIBC2 FAM241B NRP1 RGS19 AKAP11 PPP3R1 COL9A3 GNPDA2 POMC KCNS3 RNF215 TRIT1 PDCD1LG2 AVEN DTNBP1 SLC2A9 SLC22A15 ATF6B DDX39B ANK3 AMACR PALMD LY6K DAPK1 ZNF737 SPINDOC AKAP3 SLC1A7 HSD17B14 FKBP7 CPSF2 ARK2C SCN3B TRIM7 LRRC19 APIP SETD9 RPL7L1 CDC7 TPSD1 ZNF117 P2RX4 ENDOD1 SDCCAG8 ADIPOQ CD1D RNF213 BLTP3A ETFDH POC5 SRD5A1 GAL3ST1 DPF3 ART3 GABRR1 IP6K3 RRP15 CHST9 CLDN15 CHIA HEBP1 CLCN1 PKDREJ TEK MRPL23 MYL12A IFT56 LY75 CHRNA5 SIGIRR SIVA1 SLC52A2 ERICH4 MX1 SOAT1 TTC38 HOXB2 C1D CACUL1 ERCC1 ST3GAL6 OR1L8 PAQR5 MTG1 CNR1 A3GALT2 CHURC1 RPSA PCYOX1L PRSS35 CHAD LCLAT1 PRMT7 COPA RNF39 CNRIP1 PSMG1 ZNF283 STMP1 ARL14EP PAM16 ZNF135 ABHD10 PPP5C RPAIN TRIM13 HSD17B13 PFN4 MINAR1 GTF2H5 PNP ZKSCAN7 PI3 SYCE1L MRPL20 MRPL19 OR52N2 FABP2 PTPRJ EPS8L1 DUS3L L1TD1 CCDC90B HLA-DQA2 DNAI7 TCTN2 EBPL NOL6 SMG9 NAGS NPIPB12 CWF19L1 RRM1 TMEM161A GALNT14 DHRS4L2 RAB29 ABHD17C CAMLG SHPK TTC4 SERPINC1 EIF3C GRK4 ZNF641 EXOC4 ATP6V1G2 DBF4B SLC9A3 PWP1 CRIPTO POLDIP3 GPX7 LAMB3 ATF1 PPME1 BORCS7 LURAP1 CCDC122 AMY2A LIG1 FAM117B ZNF793 MKRN2 PHLDB3 SNAP23 CAST MPP7 NUDT18 CAT HOXD10 SLC22A31 CLEC2L TRMT61B CKMT2 TMEM225B NLN THSD7B ZNF740 GTF2A1L CRYZ ACSM6 COG4 TMEM181 PROSER3 SMCO4 RNF40 CKS2 IER3 IGFBPL1 SMYD4 ANKK1 RPS23 PPDPFL STPG1 SPATA7 GANAB AGAP6 SCARA3 ZNF322 KANSL2 SPTLC1 KLHL36 FRZB IFRD1 GRHL1 GSDMA ACKR1 PCDHGA2 IGSF22 INSYN1 TDRD9 WFIKKN1 AP3M2 ZNF667 LRMDA TNFRSF10A ZNF497 FAM47E VANGL1 PPP2R2B MGST3 FAM161B CEBPZ COX4I2 UBXN6 PIP5K1B PSMF1 CCDC69 IQCN MRGPRD DUSP18 ATP12A MSH2 POLA2 ZNF334 ARMC9 SELENOW TLCD5 APOBEC3B TMEM91 ASB1 MCFD2 WDR97 ATF5 LY6G5C
